Paper: PMC10911929
Source: Rummagene, which extracts columns of genes from supplementary tables. Genes are given as human symbols even where the study used another organism, and not in the table's order.

Column: cd-23-1189_supplementary_table_s1_suppst1.xlsx-Sheet1-gene
Genes (27): AURKA, BRD4, CDK11A, CSTF3, EPRS1, FETUB, GRWD1, MAU2, MFN2, MTOR, NFYC, NUP133, PALB2, PARS2, POLA2, RPL37A, RPS17, RPTOR, SETD1A, SPDYE1, SPTLC1, SRSF6, TAF4, TFDP1, YEATS2, ZNF492, ZWINT

Column: cd-23-1189_supplementary_table_s4_suppst4.xlsx-LFQ_2h_run-Gene_names
Genes (742): AARS1, ABCD3, ABCE1, ACADM, ACAT1, ACAT2, ACLY, ACTG1, ACTL6A, ACTN4, ACTR1A, ACTR2, ADAR, ADH5, AGK, AHCY, AHSA1, AIMP1, AIMP2, AK1, AKAP12, AKR1B1, ALDH18A1, ALDH7A1, ALDOA, ALYREF, ANP32A, ANP32B, ANP32E, ANTXR1, ANXA5, APEX1, APRT, AQR, ARF4, ARF5, ARGFX, ARHGDIA, ARHGEF2, ARL1, ARL6IP4, ASNS, ASS1, ATAD3A, ATIC, ATP2A2, ATP5F1A, ATP5F1B, ATP5F1C, ATP5F1D, ATP5MG, ATP5PB, ATP5PO, ATP6V1A, ATP6V1B2, ATXN10, ATXN2L, BANF1, BASP1, BCAT1, BCKDHA, BCLAF3, BICD2, BLMH, BTF3, C1QBP, C1QL1, C1QL3, C1QL4, C1orf226, CACYBP, CAD, CALR, CAND1, CANX, CAP1, CAPZA1, CAPZB, CARHSP1, CBS, CCAR2, CCDC47, CCT2, CCT3, CCT4, CCT5, CCT6A, CCT7, CCT8, CDC73, CDK2AP1, CFL1, CHD4, CIRBP, CKAP5, CKB, CLIC4, CLINT1, CLIP1, CLNS1A, CLTA, CLTC, CNBP, CNN3, CNOT9, COPA, COPG1, COPS3, COPS4, COPS7B, COX5A, COX6A1, CPSF6, CPSF7, CRBN, CRMP1, CRYZ, CS, CSE1L, CTPS1, CTSD, CTTNBP2, CUL5, CUTA, CYB5R3, CYGB, DARS1, DBH, DBN1, DBT, DCD, DCXR, DDB1, DDC, DDX1, DDX17, DDX21, DDX39B, DDX46, DDX5, DDX6, DHCR24, DHTKD1, DHX15, DHX9, DIABLO, DLAT, DLD, DLST, DNAJA1, DNAJA2, DNAJC19, DPY30, DPYSL2, DPYSL5, DRG1, DSP, DSTN, DUT, DYNC1H1, DYNC1LI1, DYNC1LI2, DYNLRB1, DYNLT1, ECH1, EEF1A2, EEF1B2, EEF1D, EEF1G, EEF2, EFTUD2, EIF1, EIF2B1, EIF2B4, EIF2S1, EIF3A, EIF3B, EIF3E, EIF3F, EIF3H, EIF3K, EIF3M, EIF4A1, EIF4A2, EIF4A3, EIF4G1, EIF4G2, EIF4H, EIF5B, EIF6, ELAC2, ELOB, ELOC, ENAH, ENO1, ENO2, EPRS1, ERH, ETFA, EXOC3, EZR, FABP5, FADS1, FARSB, FASN, FAU, FBL, FBXO45, FDPS, FKBP5, FLNA, FSCN1, FUBP3, FUS, FXR1, G3BP1, G3BP2, GAK, GANAB, GAP43, GAPDH, GART, GCN1, GDI1, GDI2, GGCT, GLO1, GNAS, GNB1, GOT2, GPD2, GPI, GRN, GRSF1, GSR, GSTP1, GTF2E1, GTF2E2, GTF2I, GTPBP4, H1-10, H1-4, H1-5, H3C1, H3C15, H4C1, HADHA, HAT1, HBP1, HBZ, HDGF, HIGD1A, HINT1, HLTF, HMGB2, HMGCS1, HNRNPA0, HNRNPA2B1, HNRNPA3, HNRNPAB, HNRNPD, HNRNPDL, HNRNPF, HNRNPH1, HNRNPH2, HNRNPK, HNRNPL, HNRNPM, HNRNPU, HNRNPUL1, HOMEZ, HP1BP3, HSBP1, HSD17B10, HSP90AA1, HSP90AB1, HSP90B1, HSPA4, HSPA4L, HSPA5, HSPA8, HSPA9, HSPB1, HSPD1, HSPH1, IARS1, IDH1, IDH2, IGF2BP1, IGF2BP3, ILF2, ILF3, IMPDH2, IPO5, IPO7, IPO9, ISYNA1, JPT1, JUP, KARS1, KDM1A, KGD4, KHDRBS1, KHSRP, KIF27, KIF7, KLC1, KLHDC10, KLHL22, KPNA2, KPNA3, KPNA4, KPNB1, KTN1, LAMP1, LANCL1, LARP1, LARS1, LDHA, LDHB, LIMA1, LMNB1, LRPPRC, LRRC59, LSM5, LUC7L2, LUC7L3, LYPLA1, LYZ, MACROH2A1, MACROH2A2, MAD2L1, MAGEA10, MAP1B, MAP2, MAP7D1, MAPRE1, MARCKS, MARCKSL1, MATR3, MCCC1, MCCC2, MCF2L2, MCM2, MCM4, MCM6, MCM7, MDH1, MDH2, MIF, MRPL12, MRPL22, MRPL46, MRPS7, MSH6, MTCH2, MTHFD1, MTREX, MXRA7, MYBBP1A, MYCBP2, MYH10, MYH9, MYL12B, MYL6, MYO1B, MYSM1, NAA15, NAA50, NACA, NAP1L1, NAP1L4, NASP, NBAS, NCAM1, NCAPG, NDUFS3, NES, NIT2, NME1, NMT1, NOLC1, NONO, NOP56, NOP58, NOS1AP, NPEPPS, NPM1, NR2C1, NSF, NSUN2, NUCLEOLIN, NUDC, NUDT5, NUP93, OGDH, OGDHL, OLA1, OSBP, OTUB1, P4HB, PA2G4, PABPC1, PACS2, PAICS, PAK2, PAPSS1, PARK7, PARP1, PC, PCBP1, PCBP2, PCMT1, PCMTD1, PCMTD2, PCNA, PCNP, PCNT, PDCD6IP, PDHA1, PDHB, PDHX, PDIA3, PDIA4, PDIA6, PEBP1, PFAS, PFDN2, PFDN5, PFKP, PFN1, PFN2, PGAM1, PGAM5, PGD, PGK1, PGLS, PGM1, PHB1, PHB2, PHGDH, PHPT1, PIP, PKM, PLOD1, PNMA2, PNP, POLR2H, PPA1, PPIA, PPIB, PPIH, PPIL1, PPM1G, PPP2R1A, PPT1, PRAM1, PRDX1, PRDX2, PRDX6, PRKCSH, PRKDC, PRMT1, PRMT5, PRPF19, PRPF31, PRPF8, PRPH, PSAP, PSAT1, PSMA1, PSMA2, PSMA3, PSMA4, PSMA5, PSMA6, PSMB1, PSMB2, PSMB3, PSMB5, PSMC1, PSMC3, PSMC4, PSMC5, PSMC6, PSMD1, PSMD11, PSMD12, PSMD13, PSMD14, PSMD2, PSMD3, PSMD4, PSMD7, PSMD8, PSME1, PSME3, PSPC1, PTBP1, PTGES3, PTMA, PUF60, PYCR1, PYCR2, QDPR, RAB10, RAB14, RAB7A, RAC1, RACK1, RAE1, RAN, RANBP1, RARS1, RARS2, RAVER1, RBBP4, RBM14, RBM3, RBM39, RBM45, RBM8A, RCC1, RCC2, RCN2, REST, RFC2, RHOA, RNF7, RPA2, RPA3, RPL10, RPL10A, RPL11, RPL12, RPL13, RPL14, RPL15, RPL18, RPL18A, RPL19, RPL21, RPL22, RPL23, RPL23A, RPL24, RPL27, RPL28, RPL29, RPL3, RPL30, RPL31, RPL32, RPL35, RPL36, RPL37A, RPL4, RPL5, RPL6, RPL7, RPL7A, RPL8, RPL9, RPLP1, RPLP2, RPN1, RPN2, RPS12, RPS13, RPS14, RPS15, RPS15A, RPS16, RPS17, RPS18, RPS19, RPS2, RPS20, RPS21, RPS23, RPS24, RPS25, RPS28, RPS29, RPS3, RPS3A, RPS4X, RPS5, RPS6, RPS7, RPS8, RPS9, RPSA, RRM1, RRM2, RRP12, RSL1D1, RTCB, RTL1, RTRAF, RUVBL1, RUVBL2, S100A8, S100A9, SACM1L, SAE1, SAMHD1, SAR1A, SCAMP3, SCARB2, SCRN1, SDHA, SEC16A, SEC22B, SEC31A, SEC61A1, SERBP1, SERPINH1, SF1, SF3A1, SF3A3, SF3B1, SF3B4, SFPQ, SHMT2, SHROOM2, SKP1, SLC1A5, SLC25A11, SLC25A13, SLC25A3, SLC25A6, SLC3A2, SMARCC1, SMC3, SMC4, SND1, SNRNP200, SNRPA, SNRPB2, SNRPC, SNRPD1, SNRPD3, SNRPF, SNU13, SOD1, SPCS2, SPECC1, SPTAN1, SPTBN1, SRM, SRP68, SRP72, SRSF11, SRSF2, SRSF3, SSB, SSBP1, STIP1, STMN1, STMN2, STOML2, STRAP, SUB1, SUGT1, SUMO4, SUPT16H, SYNCRIP, TAF6, TARS1, TBC1D10C, TBCD, TCEA1, TCP1, TF, TFRC, TH, TKT, TMED10, TMEM33, TMPO, TOM1, TOP1, TP53I11, TPD52L2, TPI1, TPR, TRAF6, TRAP1, TRIM28, TSLIG3B, TSN, TTLL12, TTLL9, TUBA1B, TUBA1C, TUBB, TUBB3, TUBB8, TUFM, TXN, U2AF1, U2AF2, U2SURP, UBA1, UBA2, UBE2L3, UBTF, UCHL1, UCHL5, UMPS, UQCRC1, UQCRC2, USP5, USP7, VARS1, VBP1, VCP, VDAC1, VDAC2, VIM, VIPAS39, VPS33B, VTA1, WARS1, WDR12, WDR37, XPO1, XPO5, XPO7, XRCC5, XRCC6, XTBD1, YBX1, YTHDF2, YWHAB, YWHAE, YWHAG, YWHAQ, YWHAZ, ZMPSTE24, ZRANB2
